Paper: PMC8194260
Gene lists read by software from the paper's tables and supplementary files (Rummagene). Names were converted to human gene symbols, whatever the organism studied; row order is not kept.

Column: fgene-12-640951.nxml--Unnamed_0
Caption: Mega-analysis showed six genes presented significant expression changes in AD patients, as shown in **Table 2**  Significant genes in atopic dermatitis RNA expression-based mega-analysisGene nameCCL22ISG15CC2D1AUSP46BMP7AR
Genes (6): AR, BMP7, CC2D1A, CCL22, ISG15, USP46

Column: Table_1.XLSX-MDD_Regulators-Name; Table_1.XLSX-Mega-analysis-geneName
Caption: and provided the relevant information for the references supporting each of these relations in **Supplementary Material**  Click here for additional data file
Genes (191): ABCA13, ABCC1, ACE, ADCY6, ADIPOQ, ADRB2, AGER, AP2B1, APP, AR, ASPNAT, AVPR1B, BAG1, BDNF, BICC1, BMP7, C4A, C4B, CACNA1C, CAT, CC2D1A, CCK, CCL22, CDK16, CHRNA7, CLDN5, CNTNAP2, CREB1, CRH, CRHBP, CRHR1, CSF2, CX3CL1, CXCL5, CYP2D6, DAB1, DAOA, DCANP1, DCC, DPYSL2, DRD2, EGF, EGFR, EHD3, EPO, ERBB4, ESD, ESR1, ESR2, F2RL3, FAAH, FABP2, FBXL4, FGF21, FKBP5, FLOT1, FOXP2, GAD1, GAD2, GALR1, GDNF, GFAP, GJA1, GLO1, GLP2R, GLUL, GNAS, GPR37, GPR39, GRIA2, GRIN1, GRIN2A, GRIN2B, GRIN2C, GRIN3A, GRM5, GSK3B, HLA-C, HOMER1, HTR1A, HTR1B, HTR2A, HTR2C, HTR3A, HTR4, HTR7, IDO1, IFNA2, IFNG, IL18, IL1B, IL2, IL33, IL4, IL6, INS, ISG15, JAK3, KCNK2, KL, LMX1B, MAOA, MAOB, MAPK1, MAPK3, MAPT, MEFV, MEN1, MET, MGLL, MKI67, MTOR, NCAM1, NDST3, NGF, NLGN2, NLRP3, NOS1, NOTCH4, NPPA, NPPB, NPY, NR3C1, NR3C2, NRG1, NSFL1C, NTRK3, OPRL1, OPRM1, OXT, P2RX7, PCLO, PDE4A, PDE4B, PDE5A, PDLIM5, PEX5L, PMCH, PPARG, PRIMA1, PRKCG, PRL, PRNP, PRPF8, PTEN, PTGS2, REL, RELN, REN, RPL26L1, RPLP0, RSRC1, S100A10, S100B, SCG3, SERPINE1, SIGMAR1, SIRT1, SLC16A2, SLC17A7, SLC1A2, SLC1A7, SLC38A1, SLC6A15, SLC6A2, SLC6A3, SLC6A4, SMPD1, SOCS1, SRD5A1, SST, STAG1, SYN1, TAAR1, TACR1, TBX1, TGFB1, TH, TLR4, TNF, TNFAIP3, TPH1, TRH, TRPV1, TSPYL1, USP46, VAMP1, VLDLR, WT1, XDH, ZNF34
